Paper: PMC11417755
Source: Rummagene, which extracts columns of genes from supplementary tables. Genes are given as human symbols even where the study used another organism, and not in the table's order.

Column: idr-16-00073.nxml-Table_1-Gene
Genes (15): CEBPA, FCER1G, FOS, JUN, MAPK10, MAPK8, NFATC1, NFKB1, NFKB2, RELA, SP1, TNFRSF11A, TRAF6, WNT5A, ZBTB7A
